Source: Rummagene, which extracts columns of genes from supplementary tables. Genes are given as human symbols even where the study used another organism, and not in the table's order.

Genes (20): HBG1 PXDN SMN1 CYP4F3 FCGR2B PPIP5K1 SSTR5 SNTG2 MC1R GCSH MARVELD2 GTF2I GAK RHCE MUC5B NLRP2 RNF212 SIGLEC16 NCF1 GTF2IRD2
Column: Supplementaryfile1.xlsx-S9_Variants_in_CMRG-S9_-_clinical_variants_in_CMRG

Paper: PMC12813096
